Paper: PMC7735754 (part 3 of 5)
Gene lists read by software from the paper's tables and supplementary files (Rummagene). Names were converted to human gene symbols, whatever the organism studied; row order is not kept.

Column: elife-55500-supp1.xlsx-DE_6HPI-ensembl_gene_id
Caption: an overlap of 2549 changes (Figure 1c, list of differentially expressed genes found in **Supplementary file 1**)  Differential Expression of host genes in A549 cells infected with influenza A virus or depleted of hnRNP K.Fold change (log2) and p-values for genes are given at 6 and 12 hr post infection with IAV (page 1 and 2, DE_6HPI and DE_12HPI), or after depletion of hnRNP K by shRNA (page 3, DE_shHNRNPK)
Genes (2253): A4GALT, ABCA10, ABCA12, ABCA9, ABCG1, ABHD17B, ABI3BP, ABLIM2, ABTB2, ACAP1, ACAT2, ACBD6, ACBD7, ACHE, ACKR4, ACOT6, ACSM1, ACSS2, ACTA1, ACTC1, ACVR1, ACVR1B, ACVR1C, ADAM12, ADAM32, ADAM8, ADAMTS16, ADAR, ADAT3, ADCY10, ADCY5, ADGRE1, ADGRF4, ADGRG2, ADGRG3, ADM5, ADNP2, ADORA1, ADORA2A, ADRA2A, ADRB1, AEBP2, AEN, AFAP1, AGAP2, AGER, AGFG2, AGO4, AGR2, AGT, AHDC1, AHR, AHRR, AK7, AKAP3, AKAP5, AKIRIN1, AKNA, AKR1B15, ALB, ALDH1L2, ALDH8A1, ALG14, ALG5, ALKBH4, ALKBH6, ALLC, ALOXE3, ALPP, ALX1, AMER1, AMHR2, AMIGO1, AMY2B, ANAPC15, ANK2, ANKDD1B, ANKHD1, ANKRD1, ANKRD18A, ANKRD2, ANKRD22, ANKRD31, ANKRD37, ANKRD50, ANKS1B, ANKS4B, ANXA10, ANXA2R, AOC2, AOC3, AOX1, APC2, APLNR, APLP1, APOBEC3F, APOBEC3G, APOC1, APOD, APOE, APOL1, APOL2, APOL3, APOL6, APOM, AQP6, ARF6, ARHGAP11A, ARHGAP18, ARHGAP22, ARHGAP27, ARHGAP29, ARHGAP30, ARHGAP42, ARHGAP9, ARHGDIG, ARHGEF2, ARHGEF28, ARHGEF6, ARID3B, ARID3C, ARID5B, ARL4A, ARL6IP4, ARL8A, ARL9, ARNT, ARRB1, ART5, ARVCF, ASAP3, ASB5, ASB6, ASCL5, ASGR1, ASGR2, ASIC2, ASIC4, ASNS, ASPRV1, ASS1, ASTE1, ATF7-NPFF, ATG16L2, ATOH7, ATOH8, ATP10A, ATP10D, ATP2A1, ATP5ME, ATP6V0A4, ATP6V0B, ATRAID, ATXN2, AUNIP, AURKC, AVIL, AVPI1, AZU1, B2M, B3GALT5, B3GALT9, B3GNT6, B4GALNT2, B4GALT1, BACC1, BACH1, BAG3, BAHD1, BATF2, BBS12, BCAR1, BCAR3, BCAT1, BCDIN3D, BCHE, BCL2L1, BCL2L10, BCL9, BCL9L, BCORL1, BDKRB1, BDKRB2, BDNF, BEND6, BEST2, BIK, BLOC1S3, BMF, BMP2, BMP4, BMPR1B, BNIPL, BORCS6, BRD10, BRF1, BRF2, BRINP2, BRSK1, BRSK2, BSCL2, BSG, BST1, BST2, BTBD16, BTC, BTG1, BTK, BTN3A1, BTN3A3, BUD13, C11orf86, C11orf96, C14orf132, C19orf18, C19orf33, C19orf47, C1GALT1C1L, C1QTNF2, C1R, C1S, C1orf162, C1orf226, C1orf53, C1orf74, C2, C20orf204, C2CD4C, C2orf66, C3, C3orf80, C4B, C5AR1, C5AR2, C6orf132, C6orf47, C6orf52, C8G, C8orf58, CA9, CABCOCO1, CACNA1I, CACNB3, CACNG8, CADM1, CALB2, CALCR, CALCRL, CALHM5, CALU, CAMK2A, CAMKV, CAND2, CAPN12, CAPN8, CARD10, CARMIL2, CARS1, CASKIN2, CASP1, CASS4, CASTOR1, CATSPERB, CAVIN2, CBARP, CBFA2T3, CBS, CCBE1, CCDC102B, CCDC116, CCDC12, CCDC121, CCDC146, CCDC174, CCDC183, CCDC184, CCDC200, CCDC28B, CCDC38, CCDC62, CCDC71, CCDC74B, CCDC87, CCDC9B, CCK, CCL2, CCL26, CCL28, CCN3, CCN5, CCNA1, CCNB3, CCNE1, CCNE2, CCNG2, CCNJL, CCNP, CCT6B, CD101, CD14, CD200R1, CD274, CD300A, CD300LG, CD320, CD38, CD4, CD68, CD7, CD79A, CDC42EP2, CDC42EP4, CDCA2, CDCA4, CDCA7, CDH11, CDH16, CDHR5, CDK12, CDK5R1, CDK9, CDKN2AIP, CDYL2, CEACAM1, CEACAM5, CEACAM6, CEBPA, CEBPB, CECR2, CEL, CELF5, CENPC, CENPI, CENPL, CEP131, CEP68, CEP85L, CERS4, CETP, CFAP141, CFAP184, CFAP221, CFAP251, CFAP65, CFAP90, CFB, CFI, CFP, CGNL1, CHD5, CHD7, CHDH, CHGA, CHIC2, CHID1, CHRDL2, CHRNA10, CHRNB2, CHST1, CHST15, CIART, CIB4, CILP, CILP2, CIMAP1B, CITED1, CITED4, CLCF1, CLCN1, CLDN6, CLDN7, CLDND2, CLEC11A, CLEC4E, CLIC2, CLIP2, CLK3, CMPK2, CMTM2, CMYA5, CNGB1, CNIH2, CNKSR1, CNKSR2, CNKSR3, CNTF, COA7, COIL, COL11A2, COL12A1, COL17A1, COL20A1, COL2A1, COL5A3, COL6A3, COL9A3, COLGALT2, COQ2, COQ3, CORIN, COX19, COX6A1, COXFA4L2, COXFA4L3, CPA4, CPEB4, CPLX1, CPLX4, CPM, CPNE9, CPTP, CRABP2, CRACD, CRCP, CREBZF, CREG1, CREM, CRISPLD1, CRISPLD2, CRLF1, CRMP1, CRTAC1, CRY2, CRYBB2, CRYBB3, CRYBG1, CRYBG2, CRYGS, CSAG1, CSF1, CSF3, CSPG5, CSRNP3, CST3, CSTA, CSTF1, CSTF2T, CTC1, CTCFL, CTDP1, CTDSPL, CTRC, CTSB, CTSH, CTSL, CTSO, CTSV, CTSW, CTTNBP2NL, CUX2, CX3CR1, CXCL10, CXCR4, CXXC5, CYP19A1, CYP1A1, CYP1B1, CYP26A1, CYP26C1, CYP27A1, CYP2C8, CYP2J2, CYP51A1, CYS1, CYTH2, DAAM1, DACT2, DACT3, DAD1, DAPK3, DBP, DCAF4, DCAF4L1, DCC, DCHS1, DCHS2, DCP1B, DDIT4L, DDN, DDOST, DDR2, DDX20, DDX28, DDX47, DDX60, DDX60L, DEF6, DEFB1, DEPDC5, DEPP1, DGAT2, DGKI, DHRS2, DHRS9, DHX58, DIRAS3, DISC1, DIXDC1, DKK1, DKKL1, DLG4, DLL1, DLL4, DLX1, DMBX1, DMRTA1, DNAH17, DNAJA1, DNAJB13, DNAJB5, DNAJC10, DNAJC15, DNAJC25, DNMBP, DOC2B, DOK3, DOK7, DPEP1, DPYSL5, DQX1, DRC1, DRC5, DRC7, DTD2, DTL, DTX2, DTX3L, DUOX2, DUSP10, DUSP11, DUSP18, DUSP2, DUSP4, DUSP5, DUSP6, DUSP8, DVL2, DYRK1A, DYRK1B, DYRK2, DYRK3, DZIP1L, DZIP3, E2F2, ECM1, EDARADD, EDN1, EED, EEPD1, EFCAB10, EFCAB12, EFEMP1, EFNA2, EFNB2, EGFL8, EGLN1, EGLN2, EGLN3, EGR1, EIF1AD, EIF2AK2, EIF4EBP1, ELAVL2, ELAVL3, ELF2, ELF4, ELL, ELL2, ELOVL3, EMC7, EMILIN2, ENDOU, ENG, ENKUR, ENOX1, ENPP1, ENTPD8, EOGT, EOMES, EPGN, EPHB3, EPHX4, EPN2, EPN3, EPOR, EPRS1, EPSTI1, ERAP2, ERAS, ERCC2, EREG, ERICH4, ERICH6, ERMAP, ERRFI1, ERV3-1, ESAM, ESPNL, ESS2, ETAA1, ETV4, ETV7, EVA1C, EVPL, EXO1, EXO5, EXOC3L1, F13B, F2, F2R, F2RL2, FABP6, FADD, FAIM2, FAM110A, FAM110B, FAM124A, FAM131A, FAM161B, FAM177B, FAM180B, FAM184B, FAM185A, FAM193A, FAM194C, FAM209A, FAM209B, FAM222B, FAM229B, FAM241B, FAM43A, FAM43B, FAM53C, FAM89A, FAM90A1, FAP, FAS, FASN, FAT3, FAXDC2, FBLL1, FBLN2, FBLN5, FBXL12, FBXL18, FBXL22, FBXO27, FBXO33, FBXO34, FBXO42, FBXO43, FBXO46, FBXO6, FBXW10, FBXW10B, FCER1G, FDFT1, FEM1A, FERMT3, FES, FGA, FGB, FGD4, FGD5, FGF18, FGF7, FGFBP1, FGG, FHDC1, FHL3, FIGN, FILIP1, FILIP1L, FITM1, FKBPL, FLACC1, FLRT1, FMNL3, FMO5, FNDC3B, FNDC7, FOSB, FOSL2, FOXA3, FOXC2, FOXD2, FOXD4, FOXD4L1, FOXE1, FOXJ1, FOXO1, FOXO3B, FOXQ1, FOXS1, FRAT1, FRAT2, FRMD3, FRMD4B, FRMD5, FRZB, FSBP, FSCN3, FSIP1, FSTL1, FUCA2, FUS, FUT4, FUT7, FXYD2, FYN, FZD8, FZD9, FZR1, G6PC3, GAB2, GABRA3, GABRA5, GABRR2, GAD1, GAL, GALC, GALNT2, GALNT3, GALNTL6, GARIN1A, GARS1, GAS1, GAST, GATA3, GATA5, GBP1, GBP3, GBX2, GCC1, GCG, GCM1, GCNA, GCNT4, GDF9, GDPD2, GEMIN4, GFRA2, GGH, GGN, GGT5, GHRL, GID4, GIGYF2, GIMAP2, GIMAP8, GIN1, GIPC3, GIPR, GJC1, GJC2, GJD4, GLB1L2, GLI2, GLIPR1, GLIPR1L2, GLIS2, GLT8D2, GLUL, GMEB2, GMIP, GMPR, GNB3, GNE, GNG5B, GNLY, GNRH2, GOLGA8M, GOLGA8O, GOLGA8R, GPANK1, GPATCH11, GPATCH2L, GPBAR1, GPD1, GPR132, GPR143, GPR153, GPR156, GPR157, GPR162, GPR180, GPR19, GPR27, GPR63, GPR68, GPR75, GPR83, GPRC5A, GPRIN1, GPT, GPX1, GPX8, GRAMD2A, GRB7, GREM1, GRHL3, GRIN2C, GRK7, GRM2, GSDMC, GSTO2, GUCY2C, GYS2, H2AC20, H2AC21, H2AJ, H4C16, HABP2, HACD1, HAGHL, HAL, HAPLN3, HAPSTR1, HARBI1, HAS3, HASPIN, HAUS3, HAUS7, HAX1, HCAR2, HCFC2, HCLS1, HDAC11, HDGFL2, HDIP1, HECA, HECW2, HELQ, HELZ2, HERC5, HERC6, HES1, HES4, HEXA, HEXIM2, HEY1, HEYL, HFM1, HHEX, HHLA2, HIC2, HILPDA, HIPK4, HK2, HLA-B, HLA-C, HLA-DOB, HLA-E, HLA-F, HLF, HLX, HMGCR, HMGCS1, HNMT, HNRNPLL, HOXA13, HOXA2, HOXA9, HOXB2, HOXB4, HOXB7, HOXC13, HOXD10, HOXD3, HOXD9, HPN, HPS6, HPX, HRG, HRH4, HRK, HROB, HSD17B3, HSD17B7, HSH2D, HSPA12B, HSPA13, HSPA1A, HSPA1B, HSPA1L, HSPA6, HSPB6, HTR1D, HTR2B, HTRA3, HUNK, HVCN1, HYLS1, IBA57, ICAM1, ICAM4, ID3, IDI1, IDO1, IFFO1, IFI16, IFI27, IFI35, IFI44, IFI44L, IFI6, IFIH1, IFIT1, IFIT2, IFIT3, IFIT5, IFITM1, IFITM10, IFITM2, IFITM3, IFNA5, IFNL1, IFNL2, IFNL3, IFT70B, IGDCC3, IGFBP6, IGFBP7, IGFL1, IGFL4, IGHMBP2, IGIP, IGLL1, IGSF1, IKZF4, IL13, IL15RA, IL16, IL17D, IL17RE, IL18RAP, IL1A, IL1RAP, IL20RB, IL21R, IL2RB, IL36R, IL4, IL4I1, IL5, IL6, IMPG2, INAVA, INHBE, INKA2, INPP5D, INSL4, INSYN2A, INTS5, INTS6, IPPK, IQCN, IRAK1BP1, IRAK2, IRF1, IRF2BP2, IRF4, IRF6, IRF7, IRF8, IRF9, IRS1, ISG15, ISG20, ISG20L2, ISL2, ITGA7, ITGA9, ITGAM, ITGB1, ITGB1BP2, ITGB4, ITGB7, JADE1, JAZF1, JMJD4, JPH2, JUND, JUP, KANK1, KANSL1, KAT7, KATNBL1, KBTBD11, KBTBD7, KCNAB3, KCND1, KCNE3, KCNF1, KCNH2, KCNJ11, KCNJ2, KCNK13, KCNK15, KCNK5, KCNQ3, KCNRG, KCTD11, KCTD19, KCTD7, KDELR2, KDM4B, KDM4D, KIAA1217, KIAA1586, KIF13B, KIF18A, KIF1A, KIF26A, KIF5A, KISS1, KLF12, KLF17, KLF2, KLF3, KLF5, KLF6, KLF9, KLHDC7B, KLHDC8B, KLHL21, KLHL24, KLHL25, KLHL26, KLHL9, KLK10, KLK14, KLKB1, KMO, KMT2A, KMT5C, KPNA5, KPNA7, KRABD3, KRAS, KRT27, KRT28, KRT3, KRT76, KRT79, KRT86, KTI12, L1CAM, LAG3, LAMB4, LAMP3, LAP3, LAPTM4A, LASP1NB, LAT2, LBP, LCMT2, LCP1, LCT, LDB3, LDHC, LDHD, LEFTY1, LEKR1, LENG1, LFNG, LGALS3BP, LGALS4, LGALS9, LHX3, LHX4, LHX6, LHX8, LHX9, LIAT1, LIF, LIN37, LINS1, LIPA, LIPG, LIPT2, LMAN2, LMBR1L, LMLN, LMO2, LNP1, LNX2, LOC124900286, LOC400499, LOXL2, LPIN2, LRATD2, LRCH1, LRFN3, LRG1, LRIT3, LRP2, LRP2BP, LRRC15, LRRC3, LRRC32, LRRC36, LRRC37A2, LRRC39, LRRC66, LRRC73, LRRC75A, LRRC8E, LRRN3, LRRN4CL, LSMEM1, LSMEM2, LSS, LST1, LTA, LTK, LURAP1L, LUZP1, LVRN, LY6E, LY6G5C, LY6G6C, LY96, LYPD3, LYSMD1, LYSMD4, LYZ, MAF, MAFF, MAK, MAL2, MALT1, MAMDC4, MAML1, MAML3, MAMSTR, MAN1A1, MAP10, MAP1S, MAP2, MAP3K12, MAP3K3, MAP3K9, MAP4K2, MAPK7, MAPK8IP2, MARK4, MARS2, MASP2, MATN3, MATN4, MAVS, MB, MBD4, MBOAT4, MCF2L, MDK, MEAK7, MED17, MED7, MED9, MEF2D, MEIG1, MEIOC, MEPCE, MESP1, METRNL, METTL14, MEX3A, MGARP, MICU3, MIEF2, MIER2, MILR1, MINDY1, MINDY4, MIOX, MITF, MKRN2, MLKL, MLLT3, MLXIPL, MMACHC, MMD, MMP14, MMP25, MNT, MOBP, MOCS3, MORC2, MOXD1, MPDU1, MPP2, MPP4, MROH6, MRPL38, MRPS30, MRTFA, MSANTD1, MSANTD4, MSH4, MSL2, MSLN, MSMO1, MSS51, MSTN, MT1A, MT1F, MT1X, MT2A, MTDH, MTERF1, MTERF2, MTMR3, MTNR1A, MTTP, MUC12, MUC19, MVD, MVK, MX1, MX2, MXD1, MXRA8, MYB, MYBPHL, MYCL, MYD88, MYDGF, MYH11, MYH3, MYO15A, MYO1G, MYO7A, MYOZ3, MYRFL, MYT1, N4BP2L1, N4BP3, NAA40, NAA60, NAA80, NAB2, NAGS, NALCN, NANP, NAPA, NAPEPLD, NAT9, NCALD, NCCRP1, NCF1, NCF2, NCK1, NCKAP5, NCKAP5L, NCMAP, NCOA3, NCOA7, NDE1, NDUFB9, NDUFV2, NECAB2, NEDD9, NEFH, NEIL3, NET1, NEU3, NEURL1, NEURL1B, NFIL3, NFKBID, NGFR, NHLH1, NHLRC1, NIBAN1, NINJ2, NIPAL2, NKAIN4, NKD1, NKIRAS1, NLRC5, NMB, NMD3, NME1, NMI, NMU, NOD2, NOS2, NOSTRIN, NOTUM, NOVA2, NOXA1, NPAT, NPB, NPC1L1, NPHP3, NPNT, NPR1, NPR2, NPTX1, NR2F2, NR4A1, NR4A2, NR4A3, NR6A1, NRARP, NRIP1, NRP1, NRXN2, NSDHL, NT5C3A, NT5DC3, NTN1, NTN4, NTNG2, NUFIP2, NUPR1, NUTM2B, NUTM2D, NUTM2E, NXPH4, NYAP1, OAS1, OAS2, OAS3, OASL, OCIAD1, ODAD1, ODAPH, OGFR, OIT3, OPHN1, OR51E1, OSGIN1, OSGIN2, OSM, OSR1, OSR2, OTP, OTULIN, OTULINL, OVOL1, OVOL3, OXT, P2RY2, PABIR1, PACSIN1, PACSIN3, PAGE2, PAK3, PALMD, PAN2, PANK4, PAOX, PAPPA2, PAQR9, PARP10, PARP12, PARP14, PARP15, PARP16, PARP9, PARS2, PAX2, PAX8, PAX9, PCDH17, PCDHA1, PCDHB11, PCDHB14, PCDHB4, PCDHB9, PCK2, PCSK1N, PCSK9, PDCD7, PDE2A, PDE6G, PDGFB, PDIA2, PDIA3, PDK4, PDP1, PDP2, PDZD2, PDZK1IP1, PEAK1, PELI3, PEX39, PF4, PFKFB1, PGAP3, PGBD4, PGC, PGF, PHETA1, PHF11, PHF13, PHF23, PHF3, PHGDH, PHKG1, PHLDA1, PHLDB1, PHOSPHO2, PHPT1, PHRF1, PI3, PI4K2A, PIAS1, PIGT, PIK3AP1, PIK3CD, PIK3IP1, PIM1, PIM3, PIP4P2, PIP5KL1, PKD1L2, PKDCC, PLA1A, PLA2G4C, PLAAT2, PLAAT4, PLAC1, PLAC8L1, PLAGL1, PLAGL2, PLB1, PLCL2, PLCXD2, PLD1, PLD6, PLEKHA2, PLEKHA4, PLEKHF1, PLEKHG2, PLEKHG3, PLEKHM3, PLEKHN1, PLEKHO1, PLEKHO2, PLEKHS1, PLK2, PLK3, PLPPR1, PLSCR1, PLSCR2, PMAIP1, PMEL, PML, PNCK, PNLDC1, PNPLA3, PNPT1, POC5, POGLUT3, POLE4, POLL, POLM, POLR1C, POPDC2, POU2F2, POU5F1, PPARGC1A, PPBP, PPEF2, PPFIA4, PPFIBP2, PPIB, PPIH, PPL, PPM1K, PPP1R12B, PPP1R13B, PPP1R13L, PPP1R14D, PPP1R15B, PPP1R16B, PPP1R1A, PPP1R27, PPP1R3B, PPP1R3C, PPP1R3D, PPP1R3G, PPP2R3A, PPP3CC, PRAC1, PRDM2, PRDX4, PRG4, PRICKLE1, PRICKLE2, PRICKLE3, PRKAA2, PRKCZ, PRKD2, PRLH, PRLR, PRMT2IP, PRNP, PROSER3, PROX1, PRPH, PRR12, PRR15L, PRR18, PRR29, PRR36, PRR5L, PSAP, PSAT1, PSG1, PSG4, PSKH1, PSMB8, PSMB9, PSME2, PSTPIP2, PTAFR, PTCH2, PTGDS, PTGER1, PTGER2, PTGS1, PTGS2, PTH1R, PTPN12, PTPN22, PTPRCAP, PTPRE, PTPRN, PTPRN2, PTX3, PWWP2A, PWWP2B, PXMP4, PYCR1, PYGM, R3HCC1L, RAB11FIP5, RAB17, RAB20, RAB25, RAB37, RAB39B, RAB3D, RABGGTB, RAC3, RAD9B, RADIL, RALGAPA2, RAP2B, RAPGEFL1, RAPH1, RAPSN, RARRES1, RASA3, RASAL1, RASGEF1A, RASGRP2, RASGRP3, RASL11A, RASL12, RASSF10, RASSF4, RASSF7, RASSF9, RBBP6, RBM12, RBM15, RBM20, RBM3, RBM43, RBM44, RBPMS2, RCL1, RCN1, RCOR2, RDH13, RDH16, REC8, REEP2, REL, RELT, REM2, REPS2, REST, RFPL2, RFXAP, RGCC, RGL1, RGN, RGS12, RGS14, RGS22, RGS5, RGS9BP, RHBDD2, RHBDL1, RHCG, RHO, RHOB, RHOBTB1, RHOBTB2, RHOH, RHPN2, RIBC2, RIC1, RIGI, RIMKLA, RIMS3, RNF168, RNF169, RNF182, RNF183, RNF19A, RNF227, RNF32, RNF43, RORB, RPE65, RPL22L1, RPL26L1, RPP38, RPRD2, RPS28, RPS6KA2, RPUSD4, RRAD, RRH, RRM2, RRP1, RSAD2, RSPH1, RSPH14, RSPH4A, RSPH6A, RTL10, RTL6, RTN4RL1, RUNDC3A, RUSC2, RWDD2A, S100A14, S100A5, S100P, S1PR5, SACK1E, SACK1G, SALL1, SALL2, SAMD9, SAMD9L, SAMHD1, SAMSN1, SAXO2, SBSN, SCAF8, SCARB2, SCARF1, SCLY, SCN4A, SCUBE2, SDC4, SDCBP2, SDR42E1, SDS, SDSL, SEC11C, SEC24B, SEC24D, SEC61A1, SEC61G, SECTM1, SELENOF, SELENOP, SELPLG, SEMA3D, SEMA7A, SEPTIN3, SEPTIN5, SERINC4, SERPINA6, SERPINB7, SERPINC1, SERPINE1, SERPINF1, SERPING1, SERPINI1, SERTAD2, SERTAD4, SETD6, SFRP4, SFRP5, SGPL1, SGSM1, SGTB, SH2D3A, SH3BGR, SH3PXD2A, SH3PXD2B, SH3RF1, SHANK1, SHB, SHF, SHFL, SHOC2, SHROOM2, SHROOM3, SIM1, SINHCAF, SIPA1, SIRPB1, SIRT1, SKOR1, SLAIN1, SLAMF7, SLC14A1, SLC15A2, SLC16A10, SLC16A13, SLC16A14, SLC16A6, SLC16A9, SLC17A8, SLC17A9, SLC1A4, SLC1A5, SLC22A1, SLC22A4, SLC25A21, SLC25A34, SLC25A45, SLC26A4, SLC26A9, SLC27A3, SLC28A2, SLC29A2, SLC2A5, SLC2A9, SLC30A3, SLC34A3, SLC35B1, SLC35E4, SLC38A11, SLC38A5, SLC39A2, SLC39A5, SLC3A2, SLC40A1, SLC44A4, SLC45A2, SLC47A2, SLC4A5, SLC51B, SLC5A5, SLC6A12, SLC6A13, SLC6A17, SLC6A3, SLC6A4, SLC6A9, SLC7A5, SLC7A9, SLC8A2, SLC9A5, SLCO1C1, SLCO2B1, SLITRK6, SLN, SLPI, SMAD5, SMARCA4, SMCR8, SMIM10L2B, SMIM17, SMIM5, SMTN, SNAI1, SNN, SNX11, SNX21, SNX33, SOAT2, SOCS1, SOCS3, SOCS5, SOCS6, SORBS2, SOST, SOWAHB, SOX13, SOX15, SOX18, SOX30, SOX4, SOX8, SOX9, SP100, SP110, SP140L, SP3, SP6, SP7, SP9, SPACDR, SPARC, SPATA1, SPATA2L, SPATA32, SPATA7, SPDYA, SPDYE21, SPECC1L, SPEF1, SPIB, SPICE1, SPMIP1, SPMIP10, SPMIP5, SPMIP6, SPOCK1, SPOCK2, SPRED1, SPRED2, SPRY1, SPRY2, SPSB1, SPSB2, SPTBN5, SRFBP1, SRGAP1, SRGN, SRMS, SRRM3, SSR2, SSTR5, ST14, STAB1, STAC3, STARD13, STARD9, STAT1, STAT2, STAT4, STC1, STC2, STING1, STK17A, STK17B, STOM, STPG1, STRIP1, STS, STX19, STX3, STX6, SULT2B1, SUSD2, SUSD5, SV2A, SWSAP1, SYBU, SYCE2, SYCE3, SYCP3, SYK, SYN1, SYNE3, SYNPO, SYPL2, SYT5, TAC3, TACR1, TADA1, TAF7L, TAGLN, TAL2, TANC1, TAP1, TAP2, TAPBPL, TBC1D10A, TBC1D20, TBC1D25, TBC1D30, TBC1D8, TBR1, TBX1, TBX10, TBX18, TCAF2, TCAP, TCF24, TCIM, TCN1, TDO2, TDRD12, TDRD7, TEAD2, TEAD3, TEC, TECTA, TEDC1, TEK, TENM3, TENT5C, TERB1, TESMIN, TET1, TEX19, TEX29, TFAP2C, TFEC, TFF1, TGFBR2, TGIF1, TGM1, TGM2, TGM3, THAP2, THBS4, THEMIS2, THRB, THUMPD1, TICRR, TIFA, TIGD1, TIGD2, TIGD3, TIGD5, TIGD6, TIMM10B, TIMM29, TIMP1, TIMP3, TINCR, TIPE1, TLE3, TLK2, TLL2, TLNRD1, TLR10, TLR3, TLX2, TM6SF1, TMBIM6, TMC6, TMC8, TMCC2, TMCO1, TMED10, TMED2, TMED6, TMED9, TMEFF2, TMEM102, TMEM121, TMEM121B, TMEM139, TMEM140, TMEM151B, TMEM177, TMEM178A, TMEM200B, TMEM225B, TMEM229B, TMEM240, TMEM25, TMEM255B, TMEM267, TMEM31, TMEM37, TMEM45A, TMEM52, TMEM59L, TMEM81, TMT1A, TMX2, TNF, TNFAIP3, TNFRSF10D, TNFRSF11A, TNFRSF9, TNFSF10, TNFSF13B, TNFSF14, TNFSF4, TNFSF9, TNIK, TNK1, TNN, TNNC1, TNS1, TNS2, TNS4, TOB2, TOGARAM2, TOMM40L, TOPORS, TOX2, TOX3, TP53AIP1, TP53BP2, TP53INP1, TP53RK, TPH1, TPRG1, TRAF4, TRAF5, TRAF6, TRAM1L1, TRANK1, TRAPPC14, TRIM14, TRIM21, TRIM22, TRIM25, TRIM26, TRIM29, TRIM32, TRIM35, TRIM36, TRIM38, TRIM40, TRIM47, TRIM5, TRIM52, TRIM55, TRIM59, TRIM62, TRIM67, TRIM69, TRIM8, TRIML2, TRPC5OS, TRPM8, TSC22D1, TSC22D2, TSEN15, TSHZ3, TSLIG2, TSPAN1, TSPAN12, TSPAN14, TSPOAP1, TSTD1, TTC9B, TTLL4, TTYH2, TUBAL3, TUBB4A, TUG1, TXK, TYMP, TYW2, UBA7, UBE2L6, UBN1, UBOX5, UBQLNL, UBTD1, UBXN8, UCP3, UGT1A1, UGT2A3, UGT2B11, UGT2B28, UGT2B7, ULBP1, ULBP2, UMPS, UNC5B, UNC93B1, UPK1B, UPK2, UPK3B, URB2, USP18, USP2, USP35, USP51, USP53, USP6, UTP15, UTP3, VASN, VASP, VDR, VEGFD, VHL, VHLL, VILL, VIPR1, VLDLR, VPS18, VPS37B, VPS37D, VSX1, VTCN1, VTN, VWA3A, VWA5B2, VXN, WARS1, WAS, WASL, WDCP, WDR5B, WDR88, WFIKKN1, WFIKKN2, WNK4, WNT9A, WWC1, XAF1, XKRX, XPOT, YARS1, YOD1, YPEL2, YPEL3, YPEL4, ZAR1L, ZBED4, ZBP1, ZBTB10, ZBTB17, ZBTB3, ZBTB39, ZBTB45, ZBTB46, ZBTB47, ZC2HC1C, ZC3H10, ZC3H11D, ZC3H12C, ZC3H12D, ZC3HAV1, ZCCHC12, ZCCHC24, ZFAND5, ZFP2, ZFP28, ZFP3, ZFTA, ZFYVE1, ZHX2, ZHX3, ZIC2, ZMYM5, ZMYND10, ZMYND15, ZNF107, ZNF112, ZNF142, ZNF16, ZNF17, ZNF189, ZNF197, ZNF232, ZNF250, ZNF254, ZNF281, ZNF282, ZNF283, ZNF292, ZNF304, ZNF319, ZNF324B, ZNF33B, ZNF346, ZNF35, ZNF354B, ZNF365, ZNF385C, ZNF394, ZNF398, ZNF404, ZNF425, ZNF436, ZNF443, ZNF445, ZNF446, ZNF48, ZNF484, ZNF500, ZNF501, ZNF518B, ZNF526, ZNF527, ZNF547, ZNF552, ZNF562, ZNF581, ZNF584, ZNF585B, ZNF586, ZNF596, ZNF607, ZNF609, ZNF613, ZNF622, ZNF623, ZNF628, ZNF629, ZNF639, ZNF641, ZNF646, ZNF671, ZNF672, ZNF680, ZNF687, ZNF691, ZNF696, ZNF697, ZNF70, ZNF703, ZNF708, ZNF71, ZNF710, ZNF724, ZNF740, ZNF764, ZNF765, ZNF772, ZNF774, ZNF778, ZNF784, ZNF786, ZNF792, ZNF800, ZNF830, ZNF843, ZNF880, ZNF891, ZNF892, ZNFX1, ZNHIT2, ZRANB1, ZSCAN20, ZSCAN21, ZSCAN26, ZSCAN5B, ZSCAN9, ZSWIM1, ZSWIM4, ZUP1, ZXDA, ZXDB, ZYG11A
